Source: Rummagene, which extracts columns of genes from supplementary tables. Genes are given as human symbols even where the study used another organism, and not in the table's order.

Genes (16): ACTB, CD163, CXCL10, IL10, IL1B, IL6, LGALS3, MRC1, PDGFB, PPARG, SLC11A1, SPP1, TGFB1, TGFB2, TIMP1, TNF
Column: 41467_2026_77107_MOESM3_ESM.xlsx-Supplementary_Data_3-Target

Paper: PMC13710749
